Source: Rummagene, which extracts columns of genes from supplementary tables. Genes are given as human symbols even where the study used another organism, and not in the table's order.

Genes (13): ADCY5, ADORA1, ADRB1, AQP1, CACNA1C, CREB1, GNAQ, GNAS, KCNJ2, KCNMA1, NPR1, PRKACA, PTGER2
Column: 12864_2022_8809_MOESM1_ESM.docx-2-Unnamed_0; 12864_2022_8809_MOESM1_ESM.docx-3-Unnamed_0; 12864_2022_8809_MOESM1_ESM.docx-4-Unnamed_0; 12864_2022_8809_MOESM1_ESM.docx-5-Unnamed_0; 12864_2022_8809_MOESM1_ESM.docx-5-Gene
Caption: Shown in Fig. **1**  Additional file 1: Figure S1. Simulation results of renin secretion network under random effecting nodes or edges. Figure S2. Simulation results of renin secretion network under fixed effecting nodes or edges. Figure S3. Simulation results of renin secretion network under random effecting nodes or edges. Figure S4. Simulation results of lipid and atherosclerosis network under random effecting nodes or edges. Figure S5. Simulation results of lipid and atherosclerosis network under fixed effecting nodes or edges. Figure S6. Simulation results of lipid and atherosclerosis network under random effecting nodes or edges. Figure S7. The scatter plots of relationship between the expression of GNAS and ADCY5 in eQTL study. Figure S8. The scatter plots of relationship between the expression of GNAS and PTGER2 in eQTL study. Figure S9. The scatter plots of relationship between the expression of SGK1 and NR3C2 in eQTL study. Table S1. Renin secretion network regression of both methods with p values in parenthesis. Table S2. Aldosterone-regulated sodium reabsorption network regression of both methods with p values in parenthesis. Table S3. Results of the renin secretion network regression on SBP using DPR as the imputation model. Table S4. Results of the renin secretion network regression on DBP using DPR as the imputation model. Table S5. Results of the renin secretion network regression on SBP using BSLMM as the imputation model. Table S6. Results of the renin secretion network regression on DBP using BSLMM as the imputation model. Table S7. Results of the aldosterone-regulated sodium reabsorption network regression on SBP using DPR as the imputation model. Table S8. Results of the aldosterone-regulated sodium reabsorption network regression on DBP using DPR as the imputation model. Table S9. Results of the aldosterone-regulated sodium reabsorption network regression on SBP using BSLMM as the imputation model. Table S10. Results of the aldosterone-regulated sodium reabsorption network regression on DBP using BSLMM as the imputation model

Genes (12): IGF1, INSR, IRS1, KCNJ1, MAPK1, NEDD4L, NHERF2, NR3C2, PIK3CA, PRKCA, SFN, SGK1
Column: 12864_2022_8809_MOESM1_ESM.docx-6-Unnamed_0; 12864_2022_8809_MOESM1_ESM.docx-6-Gene; 12864_2022_8809_MOESM1_ESM.docx-7-Unnamed_0; 12864_2022_8809_MOESM1_ESM.docx-7-Gene; 12864_2022_8809_MOESM1_ESM.docx-8-Unnamed_0; and 3 more

Paper: PMC9356418
